Paper: PMC4695118
Gene lists read by software from the paper's tables and supplementary files (Rummagene). Names were converted to human gene symbols, whatever the organism studied; row order is not kept.

Column: oncotarget-06-23281.nxml--GENE_SYMBOL
Caption: compared to CRC cell lines defined as AXL negative. In this respect, we found **1**  Common up-regulated genes in AXL expressing CRC cell linesADAM11AHNAK2AKT3BCL2BMP6BMP7BMP8ABMP8BCALD1CAV2COL3A1FLT1FN1GLI1GLI2GLI3MITFMSNNRG1SMOSNAI3SPARCTCF4TGFB1TGFB1I1TGFB2TMEFF1TMEM132ATWIST1VCANVIMWNT5AZEB1
Genes (33): ADAM11 AHNAK2 AKT3 BCL2 BMP6 BMP7 BMP8A BMP8B CALD1 CAV2 COL3A1 FLT1 FN1 GLI1 GLI2 GLI3 MITF MSN NRG1 SMO SNAI3 SPARC TCF4 TGFB1 TGFB1I1 TGFB2 TMEFF1 TMEM132A TWIST1 VCAN VIM WNT5A ZEB1
